Paper: PMC3443952
Source: Rummagene, which extracts columns of genes from supplementary tables. Genes are given as human symbols even where the study used another organism, and not in the table's order.

Column: emmm0004-0462.nxml--Weight_loss_15_Number_affected_145_775_18_7
Caption: SNPs significantly associated with cancer cachexia in patients classified according to weight loss alone. **Table 2b**  Genes with variants significantly associated with cancer cachexia in patients classified according to weight loss with systemic inflammation (CRP >10 mg/l)GeneAPEHGHRLTNFRSF1ASELPCNR1IRS1FOXO1ICAM1
Genes (5): ADIPOR2, APEH, DIO1, ICAM1, SELP

Column: emmm0004-0462.nxml--Weight_loss_15_CRP_10_mg_l_Number_affected_76_569_13_4
Genes (8): APEH, CNR1, FOXO1, GHRL, ICAM1, IRS1, SELP, TNFRSF1A
